Paper: PMC8047106
Source: Rummagene, which extracts columns of genes from supplementary tables. Genes are given as human symbols even where the study used another organism, and not in the table's order.

Column: Table_1.DOCX-0-Nearby_Gene; fgene-12-653032.nxml--Nearby_gene
Caption: in the European samples of 1,000 Genomes were excluded and finally 13 SNPs remained (**Supplementary Table S1**)  Click here for additional data file
Genes (11): MTR MMACHC HNF1A DPEP1 MMUT CBS MTHFR FUT2 NOX4 SLC17A3 CUBN
